Paper: PMC12972485
Source: Rummagene, which extracts columns of genes from supplementary tables. Genes are given as human symbols even where the study used another organism, and not in the table's order.

Column: 11357_2025_1832_MOESM1_ESM.xlsx-S1A_StringDB_genes-DHEAS
Genes (132): ARHGAP36, ZNF174, ARMC7, PITPNM2, OPA3, CEMIP, FBLN2, TLCD3B, COL26A1, MRTO4, PLEC, MSN, SETX, TAF7L, RSU1, KCNQ1, PBLD, NUMBL, ACE2, AHCYL2, MIGA2, RBFOX3, SLC2A1, TXNDC15, GAB3, ABCB9, GGA2, ERICH1, CCM2L, PPP1R14C, ANKRD11, KIF2B, TBX22, BARX2, ADAM22, HSPBAP1, METTL1, ERLIN2, ZC3H3, TJP2, PCDH19, FANCA, TOMM7, BAG3, MGLL, ST3GAL6, UBE2I, FAM9A, ZNF335, OR1F1, LPP, E2F3, KCNAB2, GOT1, MGAM, L3HYPDH, PITPNM1, PRRG3, CORO2B, TANGO2, HSPB8, SDK1, ADAT1, ATN1, ACHE, PLEKHA6, LRRC23, PPM1E, TUBA4B, MTCL3, PRKCH, STPG1, C10orf67, CAPZA2, KCNIP3, POLR1A, GFI1, EML4, PARD3, NUDCD3, DDX17, GRIK4, SLFN5, CREB5, ACAA2, CRHR2, ACAD9, RXRA, TRIT1, POLR1E, FAM9B, ADTRP, SGCA, PHACTR3, ATG2A, FGD1, CALCOCO2, FAM111A, CDKN2A, CHST11, PDIK1L, SYNE2, GPR158, PACRG, PGS1, ALK, GAK, MTURN, VPS4B, DSCAML1, RAP2A, NGB, EGFL6, LDB2, GREM1, MXRA8, MTX2, MECR, ELOVL2, PCNX2, CYTH4, HOXC11, FAM133B, PIGG, IL18RAP, PDPN, FLT4, AIFM3, NHLRC1, SHANK2, HNRNPK, FAM131C

Column: 11357_2025_1832_MOESM1_ESM.xlsx-S1A_StringDB_genes-Waist-to-height_ratio
Genes (134): PLEKHG5, ATRAID, PKNOX2, PEDS1-UBE2V1, FAM174A, DLX5, VASN, BAALC, PCDHB7, ABCG1, HDDC2, PANX2, CPT1A, CELSR1, BRD2, PSTPIP1, GLRA1, ARB2A, EDRF1, IP6K1, TNIP2, NFATC1, IGSF21, RBM26, KLHL29, NAGA, TSHZ1, UCN3, ITGA2, FAR1, SOCS3, SLC6A11, SLA2, PDGFA, CORO2B, QNG1, ZNF185, SAMD4A, PDXP, SPRYD3, VPS26C, RARA, EGFR, MSLN, ADGRD1, PFKFB4, MT1G, DKK2, HDAC4, AHRR, EFCC1, DGKG, TECTA, SHANK2, PDIA5, NSMCE2, PCBP3, NTN1, BCL11B, PFKFB2, SREBF1, DUSP21, HOMER3, TET2, UCP2, PFDN5, KLHDC7A, WDR46, SELL, IL17RA, PDCD1, ARL6IP4, RPS6KA2, COQ8A, NCCRP1, BRINP2, RNFT2, CNR2, MLANA, CARNS1, TRIM31, SNTB1, TOX2, MRPL58, ADARB1, JAK3, HDLBP, DOCK6, PIK3R2, CSRP1, GAD2, GLP2R, DDX3X, ICAM1, PCNT, GABBR1, LYN, UNG, EPC1, OPCML, C22orf31, TGFBR2, WDR59, WBP1L, BUB3, ST6GALNAC6, KLF13, DPF1, ACSBG1, ZNF790, TRIM72, CALHM1, TTC22, MTR, ANKMY1, SERF2, MAPK7, PRR14, IGHMBP2, TRIM65, TM9SF2, VIPR2, SMYD3, VAV2, SREBF2, TEKT3, MISP, ATL2, TACC2, MIDEAS, SYCN, RBM33, RUNX1, SPSB1

Column: 11357_2025_1832_MOESM1_ESM.xlsx-S1B_StringDB_gene_map-queryItem
Genes (1080): RUVBL2, POLE, EDRF1, WNT9A, HDLBP, DHX38, TSHZ1, CALHM1, NHS, SELL, HEG1, ZHX2, AXIN2, PARP9, SPIB, SIM1, COBL, FGF7, GPN1, LRMDA, ZXDA, ASTN2, QSOX2, SLC66A1, TRIM72, PRKAR1B, IKZF3, F2RL3, TTC7B, FRMPD4, TOX3, CA2, AMDHD2, KIAA0319L, DOCK2, PSD3, PPP2R5C, SEMA4C, ABCB9, PPP1R18, CD34, PORCN, ATN1, RGS20, ERLIN2, MTA1, TCF7, GPER1, PPP1R2C, POLR1A, SRF, S100A9, LAMA3, HDDC2, DOK6, MGAT5B, NIBAN3, SAG, STARD10, DENR, ZNF774, GRIK2, HECA, LPP, PLXNA4, LHX5, SCFD2, ATL2, SAP30L, GDPD2, CHD4, PITPNM2, TET2, VGF, PPIH, HEATR5A, TACR3, VAV2, GTF3A, JAK3, EPC1, KANK1, TRAF7, MSMO1, JMJD6, LSP1, RGS12, BAX, FAM9B, ADAMTS18, CNIH3, OLFM3, ABCC8, PDE2A, DAAM2, ZNF800, HM13, SKIC2, PCDHA7, SATL1, STPG1, H1-8, PRAG1, TLCD3B, RBM26, EFNB1, MELTF, OGFOD3, PRR14, DNAI2, PDGFA, CYP1B1, BAZ1B, ITPRIP, ACAD9, PGBDF, PARD3, UNG, TXNDC12, ZNF367, AGAP3, LDHD, ZHX1, BCOR, C11orf71, FKBP5, KCNN3, C1QC, ADGRA1, TRANK1, RGS4, CRHR2, LMNTD1, CAMTA1, BAG3, PTPRG, PRKAG1, ZNF468, IGFBP2, B3GAT2, POLR1E, TFDP2, ZNF343, BTBD17, ZBTB5, TRA2B, PLEKHH3, ETS2, SLC43A2, COL26A1, GNA13, TBCEL, TK1, GHSR, MCM7, HAPLN3, HEXD, DLX5, KDM6B, SYCN, RUNX1, NACC2, HMGN4, NRG3, ZNF75D, VPS26C, MXRA8, STK33, EIF4E3, KCNJ10, FMNL1, KRT27, IQCE, DDX17, KLHDC7A, MGAM, NWD1, CDH4, VPS28, DENND2D, HSPBAP1, GTF2IRD1, CHLSN, QSOX1, TSPYL5, NUPR1, NUDT21, HPSE2, MAP3K7CL, SPRED3, GIPC1, BCL2L10, RPA1, ASXL2, OPCML, PACSIN2, FRMD8, DUSP6, AGTR1, PRSS41, SIRPG, DPP6, TOMM7, NARS1, HOXD4, FOXN2, P4HA3, CHST11, JCAD, MCF2L, ZFP42, DAB1, MISP, MYBL2, HOXD10, WFDC9, EFCC1, TRIM24, PTK6, SGCA, SYNJ2, CDA, MAPK7, PPAN-P2RY11, NSDHL, ATXN2L, CYP27C1, DBNDD1, ANKRD53, UNC79, MTR, RAB17, SPAG5, TRIM27, SIK2, TAPBPL, CCRL2, ELOVL2, GNA14, SPSB1, SMO, SASH3, CYFIP1, CELSR1, GPKOW, TCF3, PRDM16, GK, BCAS3, ADGRB1, SOCS3, BMAL2, RNFT2, AHRR, POLR2F, DHCR24, CAVIN3, PPP4R3A, PLB1, EGFR, DGKG, KLHL29, ZNF561, CMTM8, C11orf87, TDRKH, ZNF444, TLCD3A, SHANK2, TANGO2, PTPRN2, UBE2L6, ECE2, KDM2B, NSMCE2, RSPH14, APBA2, ERBB2, DOCK6, KLF14, MSI2, VMP1, NCALD, PPP2R1A, RNF19A, CNGB1, MAGEE2, GREM1, NRG2, SH3KBP1, ST6GALNAC6, TM9SF4, CCM2, TNIP2, CCNP, BRD2, ENPP6, FBN3, PDXP, NFATC1, IL18BP, EP400, ADAM22, IGFL4, NTM, BUB1, TRAF1, PABPC4, CDKN2C, PCTP, ZDHHC4, PCBP3, FAM131C, ZFYVE28, DLD, ATP5F1E, EXOSC7, ZNF282, HSPA8, MAP3K6, TMEM54, IL4R, MUC21, ATG2A, PIK3R2, HS3ST1, HTRA1, WBP1L, IL36R, KCNQ1, CSNK1D, RALGDS, RECQL5, NUDT12, MTX2, SLC7A11, NOXO1, HTR2C, SLC12A7, MARK1, ITGAX, EMC10, TPST2, GAD2, INPP5B, PDE4D, TBX22, PIK3CD, SP110, E2F3, HTATIP2, PAX7, CRISPLD2, ZMIZ2, AEBP1, VPS4B, KRT18, RBM33, NCOA6, GSPT1, HMGB4, KDR, SLC25A42, C17orf100, PRRG3, RFX2, CD93, MECOM, HELZ, NSD2, SPMAP2, PFKFB2, ZFHX3, CAMK1G, APBA1, WDR59, DLK2, BRINP2, GRID2IP, CTBP1, SCAND3, ATP6V0C, ITGA2, FADS3, RB1, PHACTR3, TECTA, ARF1, PDZD2, ZNRF1, CTSB, NPHS1, COL24A1, CCND3, ATP2B2, MIGA2, AARD, FBXW9, RNASEH2A, MAP3K8, YBEY, KPNB1, ALOX15, COL1A1, DHRS9, BUB3, WEE1, ZFYVE21, LMNA, AGO2, BCR, DEF8, HSPB8, LRRC15, L3HYPDH, ARFGEF2, UVSSA, CAPZA2, PRND, TBC1D16, TJP2, IP6K1, HYCC2, OPA3, ACSM3, METRN, SMARCD2, OR4S2, SETD6, CLDN2, RNF220, SLC2A1, LTK, MAD1L1, ANKFY1, MCF2L2, TSSK6, ZC3H3, NFIC, FAT1, FGD1, LRRC23, EVC2, OR1N2, PDK4, GALNT14, ZNF644, SH2D1A, SEMA5A, COL9A1, UNC13A, SFMBT1, FRMD3, ACE2, SLC25A22, THSD7A, FAM9A, NUMBL, SNX20, MRTO4, DUSP21, NUP155, APOBEC2, TRAP1, SOCS2, ANKRD11, DST, IQSEC2, SLC24A3, C22orf31, HIVEP3, STK40, SLC30A7, FBRSL1, CABLES2, RGS6, CPT1A, KIF2B, PRKCZ, HES1, MYO5B, HCFC1, OTUD7A, MAPK4, MICB, SLX9, SPRYD7, UTF1, SETBP1, MAMLD1, PLEKHG5, SNED1, ALK, ELN, ZC3H12D, ETFDH, SFT2D2, SETX, MAFA, PAOX, ARHGEF3, ADNP, ENKD1, EEF1G, RAD52, GLT8D1, FAAP100, MGLL, PLXNA3, PAX8, OPN4, FANCA, VIPR2, COPG1, GFI1, KCNIP3, JAKMIP1, ALDH3B1, CASK, ADAT1, KLK9, KCNA2, MDH2, ABCC1, HDDC3, DGKA, ZNF790, PLEC, HACL1, SIPA1, CD6, UCP2, ZNF185, HLCS, ARHGEF38, AFF1, ZNF518A, RNASEK, MYO1D, XXYLT1, MT3, NLRP1, SBNO2, ARMC7, ERICH1, SAMD4A, ATRAID, SDK2, FBXL12, ZNF335, TGFBR2, ITGB4, NFASC, VHL, SLC31A2, ARFGAP1, CAND2, AK8, NUDT7, ETHE1, ISLR2, SSH1, BRMS1, APEH, FBLN2, ADAP1, ZNF428, GAB3, GIT2, ANKMY1, LHX3, CEP295, DCDC2C, CUEDC1, DCHS2, TTLL12, RLN3, EXOSC1, BCAT1, TEX30, MAP4, MGRN1, SMURF1, COL23A1, ITPK1, MESP2, MT1G, KDM5B, PTPRS, TEKT3, GFAP, TMEM181, MYO5C, MLANA, HHIP, MTCL3, AXIN1, ST6GALNAC3, HLA-DQB2, TAL1, ADAMTS5, NLRC3, AKT1S1, ZDHHC3, PIGZ, PFKFB4, NEUROD1, SNTG2, SDK1, WWC3, TOM1L2, DNER, NEK3, SPEG, GPSM3, C17orf58, MKLN1, ZFTRAF1, RSU1, PLEKHA6, RARA, ARHGAP45, PSMC3, PXN, GRIK4, ZNF540, P2RY11, MAPK1, GGA2, SLC25A38, PLK5, DIAPH2, GTF3C1, SMAP1, BAALC, CPLX1, TSKU, DSC1, GRIA3, NLRP7, EGFL6, BCAN, DYNLT3, ZBTB39, PSEN2, KATNIP, PGBD2, DKK2, NTN1, KIAA0930, ROR2, SH3RF3, ECHDC3, SLFN5, SREBF2, IGHMBP2, ELL3, ABCG1, PAICS, TAF7L, BARX2, IQCH, ATP5MF, STK10, XYLT1, NHLRC1, PITPNC1, NAV2, CD96, TNRC6C, NLRC5, AHCYL2, ARHGAP30, NEXMIF, PITPNM1, KIAA0753, ADGRD1, RFTN1, DGCR2, GABBR1, RASA2, RTN4IP1, PDIA5, MRPL58, CHN2, TRIM65, FADS2, TSNARE1, QNG1, SYNE2, STX17, PRKACA, HOMER3, TLR4, RPL19, TRPC7, CALD1, ZSCAN1, ZNF281, SPTY2D1, PPM1E, LARGE2, ATF6, CRTAC1, ARHGAP36, ADRA1B, ZMAT4, ANO9, MVK, RASSF5, UBE2I, CREBBP, DSCAML1, CNKSR3, SREBF1, BCL3, NKAIN3, SLC6A11, MTURN, PPP1R3F, FLT4, CHAT, UBAC2, PPARGC1A, RBM38, PKNOX2, HNRNPU, LEF1, FAM174A, FGF6, OR1F1, SPTAN1, IL10RB, RPS6KA2, ATP11A, CT45A10, FOXN3, CHST13, FAM47E, SORCS2, PRAP1, MYO10, RHOXF1, AGA, ZNF511, LYN, PDCD1, BCL11B, PRKD1, NRM, GPR101, CDKN2A, PNP, GPR108, ZMAT3, KCNS3, OSBPL3, PLK2, WNK4, PLAU, TNRC6B, NABP2, NT5DC3, ARB2A, COPS9, SPRYD3, IL17D, PCNX2, ZNF341, PFDN5, TMEM200C, TUBA4B, CYTH4, PSTPIP1, TBL1X, ACSBG1, GPBP1L1, AMN1, KPNA6, MRGPRF, PDE1B, ZMIZ1, GNG12, CITED1, EML4, RIPOR3, ANKRD9, HDAC4, VCL, ARL6IP4, C19orf81, FOXP1, FAM53B, RNF40, ENC1, KCND1, CLMN, ZNF382, CRTAP, ADD1, BDH1, TUBB6, LMO7, ITIH4, TRIM26, IGSF21, GCDH, IL17RA, RAP2A, TM9SF2, TPST1, STK3, FAM20C, FREY1, DZIP3, TACC2, TOX2, SMIM19, TLL2, LGALS4, NPAS2, SMYD3, SLC16A3, PSTPIP2, RCL1, ZFC3H1, ERAL1, PUS10, SP4, NLRP14, ABR, KLF13, CSRP1, SPON2, PPP1R14C, PITPNM3, ST3GAL6, CEMIP, FAM110C, PDPN, TNFAIP8, ICAM1, PGS1, APBB1, CETN2, LAMTOR2, KRT9, PDIK1L, LAMC1, ADAM33, PFKFB3, TCEA2, MLXIP, GALM, OLFM1, CARNS1, RBFOX3, TSFM, PAQR6, ZNF385B, MIDEAS, ACAA2, MAP2, CAP2, EPS8L2, FLI1, AOAH, NGB, PPFIBP2, TRIM31, SH3TC2, TRIM59, NKX6-2, TXNIP, MMS22L, ZAP70, GLP2R, MSN, NCCRP1, FGF22, EBI3, ADGRG1, RMP64, ATP9A, ADARB2, CFDP1, GAK, GPC2, FAM24A, L3MBTL3, RALA, EFNA3, MRGPRG, CAPN15, ZNF497, PCNT, KCNT1, NRSN1, MPRIP, EMC9, LDB2, RNF216, ZNF174, TCF24, PRRC2B, PHGDH, AIFM3, HHATL, ZNF787, UCN3, ECHDC2, IL18RAP, HIC1, TNXB, BLCAP, CIROZ, NAGA, KDELR3, KRTAP5-5, TMEM41B, FER, AAK1, FPR3, ZNF267, MED15, CELF1, CORO2B, DPYSL4, TMEM139, WDR46, IRF7, TRIT1, ZNF747, PCDH19, LLPH, GLRA1, HNRNPK, PTCD2, NRXN2, FNDC11, RNF39, THBS1, ACHE, CEP170B, VILL, LDLRAD4, CALCOCO2, ZNF273, PDZD4, RFX8, RBM20, ATOX1, TPD52L1, HLF, POF1B, ADAR, PRR16, NOL6, GPR158, ADARB1, NANP, VENTX, MECR, SLC6A3, PRKCH, CTBP2, DHDH, CREB5, PANX2, MPC1L, ARAP3, HOXC11, TCF21, CBY3, DPF1, FLNB, SNTB1, BAHD1, GOT1, SMAD6, SIX2, BTNL9, EMC6, UBE2H, RAB11FIP3, PBLD, PEDS1-UBE2V1, PHOSPHO1, KDELR1, KRT28, ARHGAP44, FAR1, HBM, HCFC1R1, VASN, DDX3X, CA10, PRKAG2, COQ8A, L3MBTL4, AMDHD1, REPS1, METTL1, CDX4, TTC22, FHL2, GGCT, GPR173, KCNAB2, SLC6A9, AMIGO2, UROS, SHCBP1L, NR1H3, YTHDC2, IFIH1, TBCD, SERF2, NELFA, CNNM3, RPA2, ILF3, TLE3, MSLN, ADTRP, RXRA, RPL31, UBE2J2, MKX, CEBPG, NAGLU, TXNDC15, ATG101, ARHGAP18, ZNF177, ENGASE, MTMR7, TSPAN15, MGME1, DNM3, DOCK5, CEP72, NPR1, PCDHB7, NXN, KIF1A, AGFG1, BST2, PACRG, PPM1A, CHRNA7, ASAP2, HCST, PPP1R13L, PRKCB, CCM2L, MATCAP1, POU2F1, WDFY3, SDHC, PIGG, CNR2, CAMK2B, TMEM63A, MCL1, LRRC42, RPL32, FAM133B, NUDCD3, SEPTIN9, ACTC1, ADCY3, MGAT4C, SLA2, ROBO1, C10orf67, FAM111A, COMMD10, CBFA2T3, PAX5
